Gene lists read by software from the paper's tables and supplementary files (Rummagene). Names were converted to human gene symbols, whatever the organism studied; row order is not kept.

Genes (22): A1CF ABCC8 ACOXL ADAMTS8 AREG ARHGEF40 ARRDC3 BUD13 C16orf95 CCND3 CCNE1 CGA CHN2 CUL3 EDEM3 IFNGR2 PARVA SLC9A5 SMG6 SMIM8 SUGCT UBASH3B
Column: 125_2025_Article_6420.nxml-Table_1-Nearest_gene; 125_2025_6420_MOESM2_ESM.xlsx-ESM_Table_8_-_Novel_loci-Unnamed_1

Genes (12): ABCC8 ADCY5 CCND2 CDKAL1 DLG4 EPAS1 GPSM1 H4C6 HMGA2 IGF2BP3 PTCH1 YKT6
Column: 125_2025_6420_MOESM2_ESM.xlsx-ESM_Table_4_-_Categorical_GWAS-Unnamed_3

Genes (147): A1CF ABCC8 ABCG1 ACAP1 ACOXL ACVR1C ADAM17 ADAMTS8 ADAP2 ADCY5 ADGRG6 ADRB1 AMPD3 ARHGAP21 ARHGEF2 ARHGEF40 ATAD5 C11orf21 C16orf95 CABLES1 CALCR CAMK2B CCND1 CCND2 CCND3 CCNE1 CDK6 CDKAL1 CDKN1C CHN2 CLDN7 COG5 COMMD7 CPSF3 CRYAB CUL3 CYTIP DCST2 DLG4 DLK1 DNMT1 DTL EBF1 EDEM2 EDEM3 ENPP2 EPAS1 EPB41L3 ERMN ESR1 FES FKBP5 FOXA2 GPR19 GPSM1 GRM4 HECW1 HHIP HMGA1 HMGA2 IFNGR2 IGF1R IGF2 IGF2BP3 IGFBP5 IL1B ITPR2 JADE2 JAG1 KBTBD8 KCNJ8 KCNK7 KCNN3 KCNQ1 KLF5 KLHL24 KLHL25 KLHL29 KREMEN1 L3MBTL3 LCORL LHFPL2 LILRB5 LIMS1 LUZP1 MAPK14 MCPH1 ME1 MEI1 MIER1 MLXIPL NT5C2 OASL PAPPA2 PDE10A PDIA5 PDX1 PEPD PHF19 PIK3R1 PIM1 PIM3 PLAG1 PLCE1 PLEKHA1 PLEKHH2 PPARD PPIL6 PROX1 PTCH1 PTPN11 PTPN14 ROR2 RSPO3 SESN1 SH2B3 SLC38A1 SLC45A4 SLC6A2 SLC9A5 SLX4IP SMG6 SND1 SOS2 SPRED1 SRPK1 STC2 SUGCT TET2 TH TMED4 TMEM247 TNS3 TP53 TTC9B TULP1 TULP4 UGT3A1 UHRF1 WDPCP WDR72 WT1 XRN1 YAP1 YKT6 ZBTB7B ZNF512B
Column: 125_2025_6420_MOESM2_ESM.xlsx-ESM_Table_5_-GWAS_winsorized-Unnamed_2

Genes (75): ACVR1C ADCY5 ADRB1 AEBP1 AMPD3 AMZ1 ANK1 ARHGAP21 CABLES1 CBFB CCND1 CDK6 CDKAL1 CNNM2 COMMD7 CYP2C19 DLK1 EBF1 EFCAB8 ENPP2 ESR1 FBXW2 FES FKBP5 GOSR1 GPSM1 GRB10 HECW1 HMGA1 HMGA2 IAH1 IGF2 IGF2BP3 INSR ITPR2 KLHL29 L3MBTL3 LCORL LHFPL5 MAFB MAP3K10 MAPK14 MARCHF7 MCPH1 MLN MLXIPL NLGN2 PAPPA PDE10A PHF23 PLAG1 PLCE1 PLEKHA1 PTCH1 PTPN11 PTPN14 RABGAP1 SESN1 SH2B3 SLC38A1 SMPD3 SND1 SOS2 SPRED1 TET2 TH TMEM247 TNS3 TP53 UHRF1 WT1 YKT6 ZBTB7B ZNF512B ZNF628
Column: 125_2025_6420_MOESM2_ESM.xlsx-ESM_Table_6_-_GWAS_truncated-Unnamed_2

Genes (114): A1CF ABCC8 ACVR1C ADAM17 ADAMTS8 ADAP2 ADCY5 ADGRG6 ADRB1 AEBP1 AMPD3 AMZ1 ARHGAP21 ARHGEF40 ASCL2 ATAD5 ATP6V1E2 BCL2L11 CALCR CAMK2B CCND1 CCND2 CDKAL1 CES4A CHN2 COG5 COMMD7 CRYAB DCST2 DLG4 DNMT1 EBF1 EPB41L3 ESR1 FES FOXA2 GPR19 GPSM1 HHIP HMGA1 HMGA2 IGF1R IGF2 IGF2BP3 ITM2B ITPR2 JADE2 JAG1 KBTBD8 KCNJ8 KLF5 KLHL24 KLHL29 KREMEN1 L3MBTL3 LCORL LHFPL2 LIMS1 MAFB MAPK13 MCPH1 MEI1 MIER1 MLXIPL MRTFA NRBP2 NT5C2 OASL PAPPA2 PDE10A PDX1 PIK3R1 PIM3 PLAG1 PLCE1 PLEKHA1 PROX1 PTCH1 PTPN11 PTPN14 RABGAP1 ROR2 RPS9 RSPO3 SESN1 SH2B3 SLC2A1 SLC2A4 SLC6A2 SLX4IP SMG6 SND1 SOS2 SRPK1 STC2 STPG2 TET2 TMED4 TMEM247 TNS3 TP53 TRA2A TTC9B TULP4 UBQLN4 UHRF1 USP49 WT1 XRN1 YAP1 YKT6 ZBTB7B ZNF512B ZNF888
Column: 125_2025_6420_MOESM2_ESM.xlsx-ESM_Table_7_-_GWAS_full-Unnamed_2

Paper: PMC12176956
